Source: Rummagene, which extracts columns of genes from supplementary tables. Genes are given as human symbols even where the study used another organism, and not in the table's order.

Genes (43): ABTB2, ACTA2, ALDH3A1, AMOT, ARHGAP6, AXIN2, BMF, CES1, CLSTN3, CSPG4, CYP1A1, CYTIP, DCHS2, DCN, DEPP1, DKK1, ETV7, FAM180A, FAT2, FBXO32, FMN2, FST, KCTD12, KRT5, LAMA2, LAMB3, LUM, MMP2, NCKAP1L, PHYHIPL, ROS1, SPINK5, TENM2, TGFB1, THBS2, TINAGL1, TMEM163, TMEM26, TRABD2B, UCP1, UPK1B, ZNF132, ZPLD1
Column: 41598_2019_Article_53915.nxml--Gene_name
Caption: self-renewal pathways including WNT, NOTCH, Hedgehog, PI3K/AKT/mTOR, EGF receptor and FGF receptor, such as GNB**4**  Self-renewal-associated genes downregulated by (+)-JQ1PathwayWNTTLE2BMPR1BCDH10ACVR1BACTA2FAT2WNT9ACDH13EGFRPIK3CDERBB3NRG1PI3K/AKT/mTORFGFRHedgehogNOTCH

Genes (12): ACTA2, ACVR1B, BMPR1B, CDH10, CDH13, EGFR, ERBB3, FAT2, NRG1, PIK3CD, TLE2, WNT9A
Column: 41598_2019_Article_53915.nxml--Self-renewal-associated_genes

Paper: PMC6874531
